Paper: PMC9227902
Source: Rummagene, which extracts columns of genes from supplementary tables. Genes are given as human symbols even where the study used another organism, and not in the table's order.

Column: molecules-27-03816.nxml--Unnamed_0
Caption: also influence other molecular components of the anticancer pathways depicted in Figure 2 and **Table 3**  Modulation by GEN and QUE of the molecules constituting the ROS-mediated anticancer pathwayp53p21PTENEGFRERKVEGFBcl-2
Genes (5): BCL2 EGFR PTEN TCEAL1 VEGFA
